Gene lists read by software from the paper's tables and supplementary files (Rummagene). Names were converted to human gene symbols, whatever the organism studied; row order is not kept.

Genes (473): CCDC32, ARL2BP, SNAPC1, CEP128, VPS37D, SYNCRIP, MAP3K8, SGO2, GATAD1, RLIG1, NELFCD, CALU, ZNF540, KHK, LSM12, ZNF799, BSN, RAB3D, ANKRD46, CEP19, USP46, IFT46, BAZ1A, CTDSP2, COX20, APH1B, STAP2, EEA1, GATA6, GPR157, TOR1AIP2, C1GALT1, TRMT10A, CCDC88A, HSP90AA1, MST1R, PCGF5, DR1, MAP2K4, CMAS, CEP57L1, BMAL2, KCNN4, TENT2, CELF2, MBD2, CSTF2, PHF20L1, SEMA3C, TAF2, SH3D19, KRT8, TMEM25, TRIM66, DESI1, USP1, LIMD2, B3GALNT1, SNRPA1, DNAJC8, IGF1R, WTAP, TIMM8A, MAPKAP1, ENOPH1, NSD3, EMP1, NUFIP2, AXL, CEP44, SET, TNNI3, KIAA0232, WDR1, PHLPP1, BCAS2, LEPROTL1, DNAJC2, KLHDC8B, EBPL, YAP1, EXT1, NUS1, CREB3, LHFPL2, AGTPBP1, MYBL1, CORO1C, MKRN1, NCOA7, RPGRIP1L, TNS1, IFI6, JPT1, ITGB1, PAFAH1B1, CDKN2B, PARP1, HOXB3, NOLC1, FAH, UBLCP1, NETO2, SLC7A1, KIAA1191, MOSPD3, STPG1, CAB39, METTL2B, RAP2C, SLC7A6, CIP2A, RASD1, CFL2, GRPEL2, MRE11, SERTAD2, FSTL3, CCDC59, KCTD10, UNC13B, RB1CC1, SGMS2, ATOH8, PDK1, ERBB2, PTP4A2, REEP3, TBC1D5, CYP20A1, POC1B, WWC1, TCF12, SLC6A6, MAPK3, PEBP1, RHOQ, EXO1, DISP2, INSIG2, SFT2D2, BDH2, RAB3B, PIK3CA, TTC7B, DIP2C, ADAT2, SLC25A15, PRKX, PALS1, GALM, KCNQ2, VMA22, DPYSL3, NAT10, EFTUD2, LYPD5, METTL2A, TMEM170A, MYCN, BATF2, TNFSF13, UGCG, SAMD11, RPGR, STX3, TMEM106B, PBXIP1, NUDT21, EIF4G3, ACSL3, CDC42, PTPMT1, PIP4P2, AKAP7, CBX3, G2E3, RUNX3, MINDY2, HOXB13, GOLGA4, DLG4, TSC22D2, AP3B1, NRBP1, IDNK, UXS1, FZD8, DUT, VGLL4, CKAP2, ICOSLG, GTPBP4, AHCYL1, MAL2, ELL2, GKAP1, SLC35B4, ELAVL4, BBS10, OXNAD1, UBE3A, BCL2L11, UBN2, IQCE, EMC3, OTX1, PAQR8, ZDHHC11, JAK2, CNN3, XIAP, CASP3, YWHAZ, COG2, SNX25, ZFP91, FYTTD1, GDAP1, SKA2, NLE1, TNPO3, EBAG9, NXT2, MAP3K21, LMAN2, CRLF3, SLC4A1AP, PSIP1, CHGB, BOD1L1, SUZ12, TIMM17A, ADIPOR2, FAM3C, RPUSD4, ENAH, HERPUD1, KDSR, RHOA, RTN2, FKBP1B, NUP54, AGPAT5, NCAPG2, BCL2, CUL5, PAFAH2, ATG7, IFIT1, DEPTOR, HOMER2, ARHGAP11A, HYCC2, RBPJ, SPAG9, RAPGEF1, LDHB, TMEM145, KLF4, CHSY1, STAT3, BAK1, STRBP, PIK3IP1, RPN1, IL1RAP, ZBED11, DCTN5, AMMECR1, CYP2U1, PLAG1, ZFHX2, CRABP2, PHACTR2, LITAF, SLC35A3, PRRT3, RAB28, RIDA, DEK, PEX11B, MTPN, WWC2, SNPH, CDR2, DGLUCY, SERP1, FKBP1A, BCL10, SUB1, PPP2R3C, ZNF470, ZNF785, DNAH11, GSC, ZC3HAV1, APPL2, DNMT3B, IL17RA, REEP5, CHPF, SENP1, SIPA1L3, SESN1, ZFP36L2, CDIN1, UCHL3, RAB6A, EIF2S1, LRP5, MTDH, OPA1, NSFL1C, RAB10, PRDX1, PTPN1, VASN, ASAP2, STX6, KPNA4, YY1AP1, IGFBP3, RBBP8, SEC23A, TPRG1L, ENTR1, CRIM1, CLDN1, PPCS, SCLY, TAF3, EIF2AK2, ODF2, CCDC88B, FBXO8, ANKRD1, CDCA7L, PHLDA1, PRDX3, NUP58, DRC4, SLC25A42, SP1, CEP70, CTSC, DCUN1D4, PRKCA, SPRED1, MREG, ESPNL, NDST1, KLHL7, TGFB2, DPY19L1, TMEM74B, CMTM4, PROCR, SPOP, CPOX, NUMB, LPCAT1, TNS3, USP31, ABHD4, NCAM1, ERP44, DGKD, MLEC, NT5C2, AQP11, PLEKHA3, CENPF, PHTF2, TRPS1, JAG1, SYT15, ARHGDIA, RRAGC, SOX2, PGM2, RIMS3, TGM2, DUSP6, TFRC, ZBED1, ZNG1B, TMED5, GPHN, SON, RLF, INSYN2B, FOLR1, CHPT1, RASSF8, MAT2B, NPPB, CIAO2A, ELAVL2, AZI2, F3, MR1, HK2, PHF3, RRAGB, CRLF1, BKGD, HEY1, SEC24C, TMTC4, TMX3, TPR, XPR1, PIGB, PDGFC, IFT80, ZNF571, THRA, RPN2, DAZAP2, PUDP, USP10, COL12A1, MNS1, VEZT, ACSL4, GFM2, FAM89A, EIF4EBP2, BIRC3, ZNF404, CTNNB1, SAMD4A, KLK10, ZNF614, NAGPA, MYC, PTPN12, STK38L, ZBTB8A, OGFOD1, CXADR, TMED8, RCN2, EXOC6, CCN2, RMDN3, PPP1R2, RDH11, FZD4, SLC39A11, ITIH4, ABI2, PSME4, AEBP2, TBX19, OSBPL8, ALMS1, DOK7, EFNB2, SEC24A, WFDC6, SDC1, SH3BP4, SETD7, TP53, KMT5A, MED8, CARD8, KIAA0513, C1QBP, NIN, SP110
Column: aging-14-203921-s004.xlsx-Supplementary_Table_3-Unnamed_2
Caption: of miR-375 by miRNet [34]. 477 potential downstream target genes of miR-375 were obtained (**Supplementary Table 3**)

Genes (462): PTPN12, ITIH4, ODF2, ICOSLG, SCLY, G2E3, SNAPC1, ANKRD1, MRE11, PHACTR2, TGM2, PHLDA1, NDST1, GPR157, FZD4, PARP1, BKGD, CHPF, OGFOD1, CAB39, LITAF, ERBB2, SON, PIGB, SEC24C, DNAH11, EFNB2, KCNQ2, UNC13B, KHK, CEP128, DEPTOR, PLRG1, XIAP, COX20, SLC7A6, EXOC6, TMEM145, KRT8, PDK1, ZNF540, RIDA, EEA1, DCUN1D4, STK38L, GSC, GFM2, LDHB, PIK3IP1, SET, SPAG9, SUB1, EMC3, DESI1, ARHGDIA, RPGR, MAL2, PSEN1, PAFAH1B1, NUS1, PRKX, BBS10, TBC1D5, JAG1, LHFPL2, EIF4EBP2, RAB3B, PRPF6, HSP90AA1, PPP2R3C, LPCAT1, MLEC, FOLR1, RPUSD4, REEP5, MINDY2, FSTL3, RAB28, RAPGEF1, GRPEL2, LAMTOR1, NIN, SLC35B4, MNS1, UBLCP1, EFTUD2, PSEN2, TPR, MAP3K8, MST1R, DR1, TTC7B, PIK3CA, KIAA0232, RAD50, CALU, CFL2, SNPH, SNRNP200, HOMER2, MTDH, CSTF2, PRPF8, EIF2S2, RAB10, CARD8, SP110, UBN2, ELAVL4, SPOP, DEK, RMDN3, IFT80, IDNK, BMAL2, NUMB, PROCR, PTPN1, ANKRD46, BCL2L11, TSC22D2, HOXB13, RASSF8, CXADR, CPSF6, GOLGA4, CRLF3, NCSTN, DNAJC2, CEP19, VIRMA, MAPKAP1, BOD1L1, CTNNB1, SLC4A1AP, CCDC88A, CBX3, CENPF, POC1B, STRBP, IFIT3, USP1, NRBP1, NPPB, SNRNP40, ERP44, IFI6, JAK2, AZI2, ENOPH1, SF3B3, SLC35A3, GDAP1, RPN2, IFIT1, NCAM1, NAT10, PRKCA, PAFAH2, TMED5, PUDP, RPN1, WTAP, TMEM106B, TBX19, DOK7, GPHN, ARHGAP11A, CMAS, ELL2, KIAA1191, PTPMT1, FZD8, CRIM1, PHLPP1, EXOC2, DAZAP2, CBLL1, CHPT1, TMEM25, SEC23A, EXO1, LAMTOR5, IGF1R, DDX23, RPGRIP1L, NUP54, MAP2K4, RASD1, RRAGB, NUDT21, VASN, SENP1, DIP2C, BAK1, NSD3, DUSP6, FAM3C, CIP2A, ALMS1, PIP4P2, PHF20L1, ZBED1, CEP44, DDOST, NXT2, ESPNL, DPYSL3, TAF7, OTX1, CLDN1, DPY19L1, RPTOR, ELAVL2, CUL5, VMA22, MR1, SGMS2, EZH2, MYC, TNFSF13, DNAJC8, LAMTOR2, IFT46, DGLUCY, TBP, LAMTOR3, PRRT3, ENAH, NSFL1C, STX6, TNS3, PLAG1, ZFP91, TAF12, MTPN, RRAGC, SLC6A6, BCL2, UXS1, AP3B1, BAZ1A, RDH11, EXOC5, F3, SOX2, NUFIP2, LSM12, WWC1, ABI2, SLC7A1, TNS1, PAQR8, CKAP2, TNPO3, MKRN1, KLHL7, TCF12, BCL2L1, EIF2S1, FKBP1A, CREB3, EXT1, TAF3, SGO2, CHSY1, C1QBP, TPRG1L, JPT1, VGLL4, KDSR, BIRC3, SYT15, TMTC4, OPA1, SP1, AP3D1, STAP2, SNRPB2, CYP2U1, NCAPG2, REEP3, PLEKHA3, PEBP1, ZNF470, COL12A1, HOXB3, CTDSP2, SLC25A42, MDM2, RIMS3, CDC42, SYNCRIP, EIF2AK2, RRAGA, PRDX3, RBPJ, NOLC1, FYTTD1, CTSC, TIMM17A, ATG7, FAM89A, AEBP2, CEP70, APH1B, AHCYL1, CDCA7L, SDC1, CNN3, B3GALNT1, HYCC2, ENTR1, RAB6A, COG2, RB1CC1, METTL2A, IL17RA, TNNI3, KLF4, SAMD4A, EXOC7, METTL2B, ACSL3, PGM2, MED8, HEY1, PDGFC, PSIP1, CCN2, RUNX3, MYBL1, SH3BP4, CHGB, DRC4, HERPUD1, RHOA, LRP5, OXNAD1, EIF4G3, CDC5L, NCOA7, KCNN4, CDR2, WDR1, ELOC, MBD2, TAF6, IGFBP3, MYCN, FKBP1B, DUT, DLG4, FBXO8, AXL, UBE3A, DNMT3B, NELFCD, ZFHX2, SKA2, MAPK3, APPL2, GALM, PPP1R2, SUZ12, WWC2, SH3D19, RTN2, ZC3HAV1, RCN2, TRMT10A, SNRPA1, KPNA4, RAP2C, IL1RAP, AGPAT5, MOSPD3, COG3, TRIM66, GTPBP4, CDKN2B, PCGF5, CRLF1, GATA6, NLE1, EED, TP53, USP10, LMAN2, NAGPA, PHF3, LAMTOR4, PRPF19, ZFP36L2, TAF5, ADIPOR2, THRA, KIAA0513, UGCG, PTP4A2, BSN, SESN1, PSME4, RBBP8, STX3, WFDC6, SPRED1, YAP1, MAT2B, BCL10, FAH, HK2, ARL2BP, TRPS1, EXOC3, DGKD, USP46, DCTN5, ATOH8, OSBPL8, AMMECR1, PSENEN, ASAP2, SEMA3C, PRDX1, ACSL4, TAF11, PPCS, CYP20A1, SERP1, BCAS2, RAB3D, ITGB1, KMT5A, TAF2, SIPA1L3, ADAT2, ZBTB8A, TGFB2, SETD7, NT5C2, CWC15, SFT2D2, MREG, CTNNA1, CORO1C, YWHAZ, INSIG2, CDH1, RHOQ, CPOX, PALS1, SEC24A, EXOC8, UCHL3, STAT3, TIMM8A, NUP58, VEZT, TAF1, TFRC, CASP3
Column: aging-14-203921-s005.xlsx-Supplementary_Table_4-Supplementary_Table_4_PPI_network_of_potential_target_genes_of_miR-375_in_PDAC_predicted_by_STRING
Caption: [35]. The results found that there were many gene-gene interactions among those target genes (**Supplementary Table 4**)

Paper: PMC8908928
